Paper: PMC9177944
Gene lists read by software from the paper's tables and supplementary files (Rummagene). Names were converted to human gene symbols, whatever the organism studied; row order is not kept.

Column: fimmu-13-874490.nxml--Protein
Caption: patients, whereas none showed reduced levels when compared to controls ( Figure 3 ; **Tables 2**)  Differential levels of inflammatory proteinsSTAMBPAXIN1SIRT2ST1A1MMP-10FGF-23IL-18R1TNFSF14FGF-21TNFCD5CD40CCL3IL-10RBFGF-19TNFRSF9IL8EN-RAGECSF-1
Genes (16): CXCL8 CSF1 TNFRSF9 TNFSF14 SIRT2 MMP10 STAMBP CCL3 SULT1A1 S100A12 FGF19 IL10RB AXIN1 CD5 CD40 TNF

Column: Table_3.xlsx-Table_S3-Supplementary_Table_S3_Differentially_expressed_genes_DEG_and_transcripts_between_the_High_inflammatory_subset_of_FM_patients_n_7_and_the_remaining_FM_patients_n_18; Table_3.xlsx-Table_S3-Unnamed_7
Caption: Click here for additional data file
Genes (50): IGIP CD14 S100A8 ZNF540 NFAM1 CENPQ CXCR1 FCGR3B CD163 AQP9 DYSF PLAUR CD36 DOCK5 HK3 VCAN LTBR MAFB CD300E CXCL8 CPVL PLPP2 FCGR3A KBTBD6 FPR1 MICAL2 CDKN1C IL1RN G0S2 AIF1 SECTM1 ZNF616 TYROBP LACC1 LILRA5 SERPINA1 CST3 CLEC7A FCER1G GIN1 FCN1 TNFAIP2 CDC7 CD93 LCN8 CD4 CSF1R S100A9 PLXDC2 APOBEC3A
